Paper: PMC11611751
Gene lists read by software from the paper's tables and supplementary files (Rummagene). Names were converted to human gene symbols, whatever the organism studied; row order is not kept.

Column: fimmu-15-1482765.nxml-Table_1-Target_genes
Genes (15): GPR12, DEXI, ARID4B, VEGFA, DOK7, IGF2BP3, KIF14, N4BP2L1, FOXO1, RAB23, SOX2, GNMT, GLO1, PRC1, ATIC

Column: fimmu-15-1482765.nxml-Table_2-Target_genes
Genes (10): SCARA5, RAB27B, NCF2, IGF2BP1, MAPK9, PYCR1, SOX5, USP18, STAT5B, SPRY2

Column: fimmu-15-1482765.nxml-Table_3-MiRNA_target_genes
Genes (18): KIF3A, JAK2, LRIG1, RCC2, CDC25B, FZD8, PTPA, CREB1, SND1, IGF2BP3, IGF2BP2, NR3C2, SUZ12, MDM2, HMGB3, MAPK1, KLF10, IL10
